Source: Rummagene, which extracts columns of genes from supplementary tables. Genes are given as human symbols even where the study used another organism, and not in the table's order.

Genes (20): PDK1, IL2RA, KSR1, ZMIZ1, TSPAN14, IFNGR2, SNX20, IKZF1, PDGFB, PTGER4, SBNO2, DUSP5, FOSL2, ZFP36L1, GNPDA1, NOD2, MMP9, NCF4, LRRC32, CIITA
Column: v1.xml-Table_1-Putative_gene

Genes (1000): CHRM1, PSMG2, HLX, EPDR1, SFMBT2, TMEM154, PLXDC2, PRAM1, LMO2, SLC4A10, PLEKHG3, RGS17, RASSF5, CPVL, HRH4, DR1, SIGLEC12, MAF, CSF2RB, CHRM5, PPY, EPOR, TAS2R4, CIDEB, CSRNP2, TXNDC2, TMEM163, PROX2, HSF2BP, HOOK3, BTN3A2, CCR4, AQP2, ADGRE2, EREG, C16orf54, PTH2R, CD109, PTPN7, WWC2, SLC30A8, ITGAX, RAB33A, HOXA6, TPST1, ST8SIA4, KIAA0408, S1PR1, FADS1, SPATA12, ITGA4, TEX30, MAP1A, ATL1, AKAP12, MBD3L5, OR2C3, SAMSN1, ST8SIA1, SMIM10, PAX6, RGS13, RASSF2, SLFN14, FGFR1, TUBB6, KRT19, INSRR, OR10V1, OR2AT4, FGF20, GAPT, MFSD2B, FN1, LFNG, MLPH, NFKB1, OSM, OLIG2, P2RY14, OSTM1, CD300C, ADRB2, PDZD2, CPB1, JAG1, SFT2D1, TAL1, CPA3, REC8, PLCL1, APOBEC2, KLHL6, PYGL, ICAM4, TTLL7, SIGLEC10, C3orf80, CCDC13, HPN, EGR3, RASGRP4, VWC2, CALB2, MOS, ADARB1, IKBKG, P2RX1, PDCD6IP, PLCB2, OR8B8, LEO1, TOX, GMPR, SVIL, DLX4, LCN6, CAVIN2, HEG1, ANTXR2, TNFAIP3, NLRP3, CCNA1, BST2, SAMD14, KRT73, CPNE8, ACTL9, NAP1L3, TLX1, OR4D11, GRIK5, FSCN1, SFTPD, CCDC57, ADGRB2, NTNG2, CPNE5, ZNF521, F2RL3, PDE4A, FYN, IL4, FERMT2, KCNE3, TP53BP1, RSPH9, SPI1, PLEK, RYR3, TNF, TM6SF1, NFATC1, AUTS2, EFHD2, HTR1B, HOXB2, FOXE1, LGALS12, VASH1, DACH1, LRRN4, SCRN1, BEND6, AHR, MSS51, PLA2G2C, GATA1, PCDHGA11, HDGFL3, DEFA1B, LACC1, CCDC122, DUOX2, NOS3, ZNF197, PCDHGA10, OR10G7, ABHD12B, GNAI1, CMTM3, CLP1, GFRA3, OR12D2, UTF1, PLA2G4A, LRRFIP1, FOXL2, GPR141, ST8SIA6, LRRC7, ANXA1, HHEX, HS3ST1, OR10G9, RNF170, INPP5D, MPPED2, CYTH4, TRDMT1, OR2L5, NFE2, RBMX, MEAK7, PRG2, QKI, C3AR1, OR2T4, FCRLB, TIMP3, METTL21C, ZNF154, CD82, MYO1F, OTX1, LAIR1, ZNF608, CDK15, WDR59, NME8, CD300LF, ICAM1, SLC38A11, CCDC88A, FHL3, HAND2, NCAM2, FAM124B, ARHGDIB, GALC, MFNG, PTGER3, AKR1B1, STOM, AVP, SEMA4A, MSX2, HOXB3, LTA, NRCAM, IFNA17, POU4F2, DUS2, SIGLEC6, ARID3B, MICU3, ALOX5AP, PRKCB, SLC8A3, GUCY2D, DGLUCY, HPGDS, SH2D1A, SCN1B, GLUL, DCBLD2, IL18R1, PDE3A, P2RY1, ADAMTS7, KLRC1, FZD1, LDHD, MSRB3, GPR65, GCM2, LDLRAD2, RIPOR2, C8orf88, TNFAIP8, PIGX, CD53, IFIT2, ERCC1, ZNF667, OSBPL8, SPATA6, DRC7, RASA3, LTB, PRSS57, CDH7, NRIP3, SCN7A, CNR2, PADI2, IL33R, SPAG6, AFF2, ADORA3, HOXA7, FASLG, HBS1L, MLC1, SP8, OR7C1, NTN1, RASSF8, ADCYAP1, TRPV2, BCL11A, DSTYK, CLEC12A, ADGRE5, SNX20, CHST2, FMN1, PCDH9, ADORA2B, NLGN1, MAPK1, ZC2HC1A, C11orf21, DPPA3, TNFRSF9, NFATC3, CRISPLD1, ADAM22, SMCO2, PTGDR, ZNF511, UCN2, CYP7B1, PAGE2B, MLH1, PRDM16, ZSCAN18, ANKRD50, YES1, DUOXA2, ZNF503, UQCC5, MCTP2, TPSG1, TSPAN18, NFKBID, PRKAB1, PIK3AP1, SRGN, OR10S1, COL14A1, C1QTNF4, TEKT1, BTG2, HTRA3, APOC4, SYNPO2L, RNF130, TACR1, HOXC12, HCST, GATA3, IL10RB, RD3, BHLHE40, SLC22A24, GLI3, LIF, IFITM3, DAPK1, KCNK16, ALOX5, RGS19, DUSP10, RASAL2, NMT2, DYNC1I1, ASIC3, ARHGAP31, HSPA4L, MAS1L, C1orf162, FBRSL1, GRK3, LTA4H, CACNA2D4, PFKFB4, CCDC169-SOHLH2, TMEM108, FERMT3, GSX2, TBC1D30, ARHGAP30, STAP1, CYSLTR2, ADAMTS10, CHST11, DST, GPR34, TSLP, ABCC4, PVALB, SDK2, C9, CLDN20, MORF4L1, PLB1, ZNF704, CRBN, ZC4H2, FRMD4B, DGKZ, MED23, RAB27B, GPR183, ATG16L2, HBD, GRK7, MEX3B, EVX1, CYP26C1, NFAM1, PLXNC1, DRAXIN, ICAM5, PGLYRP2, PAK1, SOX13, CMA1, SLC18A2, GUCY1B1, SERP2, KCTD19, SOX4, UBXN10, XYLT1, CDC14A, FOXI2, ARMCX6, TIMP1, KLF7, TBX4, ZNF462, MITF, SEMA4D, ATP10A, RAB44, SIGLEC8, IKZF2, KIF26B, MILR1, OR8G5, SUCNR1, PRKCG, EN2, EBF2, KLHL28, FAM180B, ST3GAL5, IL1RN, OXER1, ALDH4A1, TNFRSF21, LCP2, RAB6C, PHF20, PRDM13, MAGEA8, AQP5, CD69, CD300A, SNAP91, CCDC27, SIGLEC7, PTGS2, OR2L2, CD300LB, PTGS1, HK2, CLN8, TMEM233, SLC40A1, SGIP1, APBA1, NOG, PDE1C, MAD2L2, IFI44, OR11A1, ASRGL1, SIX3, SLC24A3, ZFHX3, MC1R, GLIPR2, LRRC74B, STAB1, NR2E1, ITGAD, RAC2, CR1L, ERAP2, CHD3, NDEL1, HOXA9, RARA, ZNF835, ZEB2, HEXB, ITGAM, SPIRE1, ZNF730, ACOT11, MOV10L1, ST3GAL4, OR12D3, LPAR5, CNRIP1, ATP2C1, CCT8L2, LONRF3, TSPAN32, SPACA6, PCDHGB7, SUCO, PRAP1, VENTX, COL5A1, PPM1H, FER, TRIM63, ADRA2A, JPH4, SH3BP5L, SLC12A4, RTF2, SPRY2, MED12L, BCAT1, ARL6IP5, IFNGR1, COL18A1, AMHR2, FAIM2, PIGQ, RRAGD, FOXL2NB, GAS7, ADAMTS3, DEFA3, NT5C2, ARHGAP20, AHSP, SNCA, LRRC36, CFAP45, ZNF804A, ZNRF1, RUSC2, SLC2A6, MS4A3, VAX2, RFX8, OPRL1, C20orf203, CD276, C19orf81, ZNF660, SWAP70, FFAR3, MAGEB2, CCSER1, LPCAT2, OXT, IQCN, CBFA2T3, SGK1, TBR1, MAML3, STX3, GFI1, SPDYC, CD84, PLAT, VIM, AGPAT4, PTGER2, FMNL1, LSM10, RYR1, ARHGEF3, TBX1, CYB5D1, FAM110A, GATA2, TSNAX, KCNJ5, IPCEF1, RTL5, TMEM255B, MAPK6, TMEM88, CADPS, HIPK1, NSD1, EPB41L1, MSRA, MEX3C, RIN3, LST1, QPRT, ADAM12, RENBP, ZSCAN1, RGS18, ITGA2B, ZNF124, SERPINA11, IRAK3, CERS4, NINJ1, NHLRC4, PDCD1LG2, SLCO3A1, SPATA13, DNAJB8, ALKBH8, TNFRSF18, TTC29, GPR150, PRG3, ST6GAL1, ARRB1, DUSP6, TBX2, ELOVL5, WDR72, ZNF135, SH2D3C, ENG, RACGAP1, IGDCC3, TNRC18, PSTPIP2, TNIK, OLIG1, FPR1, NPTX1, GARIN3, BARX1, PADI1, HAS2, IL3, CYP4F22, CD83, DPY19L2, IRX5, ARFIP1, UNC13D, PDE7B, TCF24, FERD3L, MAMLD1, CHRM2, SLC22A10, KRT77, RAPGEF2, TAGLN2, BHLHE22, ZBTB16, TCF15, BMP7, TIAM1, FFAR1, AMZ2, FAR2, RFTN1, SCGB1A1, ELL2, KIF7, VWA5A, ZNF366, S100B, DPPA2, RAB32, NRP2, HIGD1A, CPB2, SHANK1, BACH1, ELMO1, CCDC169, LTC4S, SAMD13, SOCS6, RASAL3, ANKRD33B, PRKACB, AKT3, LCN10, ZNF382, ARSG, ARHGAP18, TUBB3, TMEFF2, PAX3, SPECC1, LPAR1, SPRED1, RNASE7, OXR1, IKZF1, TSPOAP1, PGBD5, NOXRED1, RAB38, GDF6, MAST4, CD200R1, OR10C1, SCD5, PRDM8, CTNNA1, TSSK1B, RHOBTB3, WSCD2, MED7, SMIM3, S100A5, OLIG3, WT1, PLEKHG4, TNFSF4, PLXND1, NAP1L5, SLC2A3, ENPP3, CRHBP, SEMA7A, OR2T6, PLGRKT, ACER3, ANXA2R, OR2L3, NEGR1, TUBGCP2, SORD, IGFN1, CYSLTR1, LTB4R, IGDCC4, CD302, FXYD5, MRGPRX2, ANGPT1, NOX3, ADAM8, PIEZO2, LHX1, F2R, ZNF496, NR4A3, TPSB2, CHST13, PLAU, KANK2, HHIP, RBKS, DOCK10, MCTP1, PIK3CG, IL4R, RCN1, ASIC4, RCN3, LURAP1, TSGA10IP, TENT5A, FCER1G, SERPINE1, TMEM254, DPPA4, LBX1, OR2B11, OR4D9, MS4A2, SYTL2, PELI2, FLI1, GAB1, FHOD1, KCNN1, EDNRB, PIK3R6, ENC1, TPSD1, PRNP, IL2RA, IKBKB, RELT, OR10H2, RRP1B, ERVFRD-1, DLEU7, SLC4A8, LCA5, CLEC11A, ARL8A, ZNF574, HGF, ITGA5, KSR1, EMID1, UNC5B, CAST, ZNF175, VASH2, OR2T1, OR4D1, ITGB3, STX11, CSF1, TRAF3IP3, FES, NID2, DENND5A, BACE2, TGFBR2, MAGI2, TLDC2, CSF2, AGTRAP, KY, FADS2, OR2L13, MPV17L, KIT, TESPA1, CCDC141, PRR5, WDR17, SH2B3, GCK, STMP1, CNIH3, MAP4K5, SDCBP, OR7C2, FGR, LAPTM5, NFKBIA, SCML1, CTSD, TPSAB1, DHRS9, TNFSF10, GNAQ, CLU, EOMES, CTTNBP2, PHTF1, EFHC2, PTPRB, STAC, HPGD, CHI3L2, RUNX1, LYL1, KRT79, CMTM2, B4GALT6, FPR3, FBLN2, TYROBP, NKX2-3, TTC7B, HDC, MADD, IGFBP7, ST3GAL6, SLCO2B1, GUCY1A1, LMX1B, SIX2, RGS1, GNG2, OR7A5, PLIN2, SMPDL3A, OR2H1, STK32C, CATSPER1, BARHL2, FAH, BLVRA, FRY, KCTD15, TCEAL5, SATB1, NRP1, IFITM10, REPS1, NBAS, GPR85, ARRDC4, SYT3, NOL4L, OR2W3, PLEKHO2, FOLR2, LAX1, SPMIP2, ADAMTS14, NRIP1, ZNF516, KCNIP1, CD22, LKAAEAR1, GNB4, JAKMIP2, MEIS2, ZNF385D, FAM133A, NDST2, IL13, LRMDA, TEX15, SLFN11, KCNK17, SLC45A3, BNC2, NFKBIZ, NAA38, PANX2, TRIM58, MTSS1, PDZK1, CTBP2, EPM2AIP1, SPN, SIGLEC9, MEIS1, LAT, ABCA4, SMIM9, MBD3L4, LYN, TTC23L, RHOG, FAT4, FZD2, ATP1A4, PLD1, FBXO9, PDGFC, HACD1, AARD, UTP11, MAB21L1, CDC37, SCUBE1, FSIP1, HAND1, TRH, FOXC1, LRRC27, RAB3C, RNF220, GNA15, SLC15A3, ALS2, WNT6, YPEL4, KCNE5, CALHM6, FAM25A, NRROS, CD44, SACK1F, DGKI, OR10G4, ITGA9, CD33, TMEM273, SLC6A3, FFAR2, CASS4, NHLH1, TBC1D5, COPZ1, GALNT6, EPHB1, WASF3, ZNF471, OR10G8, OR2L8, LHX9, PDE2A, SLC43A3, LDOC1, SOX17, ZNF529, DNAI2, ZDHHC15, PP2D1, CARD9, RNASE9, TMEM220, SLC25A52, MVB12A
Column: 41588_2026_2755_MOESM6_ESM.xlsx-top1k_proteinCoding_gene-Topic1_Gene

Genes (999): ZNF502, GPR3, DOT1L, NDUFA10, RASGEF1C, SSU72, MAPT, MRPL19, RABEP1, SURF1, GRM4, TARBP1, PSCA, ZNF501, FAM216A, SCGB1C2, RAB26, PLXNB3, RBM33, ZNF559, RAD51D, YRDC, ALG3, RAI1, ZNF445, NFIX, ITPK1, EME2, TUBGCP5, SMYD5, YTHDF1, ZNF543, BBS5, ZNF329, ZNF852, AP3B2, KMT2D, DNAAF19, AQP6, AJUBA, DNAJC11, ZNF577, MTERF1, MAP1LC3C, PPFIA1, NPHP1, TBC1D13, GRM6, LONP1, ADAMTSL5, MPP2, ZNF480, KDM1A, COL26A1, WDR83OS, TEX14, INS-IGF2, CHMP6, HOMER3, SART1, LTO1, FAM24A, TXNRD2, UBAC1, DTNB, GARIN5A, TCP11X2, CLEC18B, SMUG1, LELP1, ZNF347, SURF2, CPSF7, SLC9A4, GAS1, NSMCE4A, BARHL1, RPRM, PATE3, ZFTRAF1, GRIN3B, BPIFA3, KDM6A, OR1J2, PIGG, TTLL11, OR2A2, SPECC1, SPZ1, GPN2, GPAA1, ATXN2L, DLX2, RBAK, TOMM6, MAST1, ZNF829, CDCA5, ABCC12, CYB561D1, ZNF594, TENT4A, ADGRL1, DPF1, ABT1, OR6B2, SDHA, LCN15, VPS54, ZNF572, PSPC1, ZNF362, PFDN1, MZT2B, ATXN2, RPS4X, FRMD7, LIN7B, GRINA, MADCAM1, EEF2, ACP6, C8orf82, DHRS2, SETD1A, SPEN, SPATA31F3, SPRR2G, ZNF528, MRPL36, SLC27A4, SREK1IP1, LACTBL1, NOL10, CD300LG, CA14, ZNF224, OR1I1, RPL7L1, TRAPPC3L, SLC35E2B, FCHO2, HSPA9, DDX28, OTUD7A, ZNF461, TBC1D7-LOC100130357, SPDL1, MATN4, TTF1, ADAMTS13, AIPL1, ACTRT3, ACOT4, CPLX4, NLE1, HSD17B10, EDC3, CACNG2, TEX261, OR51M1, HASPIN, ZNF582, ARID1B, TMEM161A, WNT3, CHRNB2, SAAL1, IL17RD, ADCY9, TSEN15, ZNF784, TRPM5, SRRM3, UCK1, HPX, CFAP77, CHAF1A, INPP5E, CYP2E1, SSR2, ARL2, TMEM187, PTEN, CTXN1, CYP8B1, ZSCAN26, FLG, PLEC, HEY1, CUL4A, COMMD3, CRYBB3, MANEAL, CEACAM1, ASRGL1, RPS15, RIF1, OR2H2, DNPH1, PINK1, RPS14, SRARP, KRTDAP, GMEB1, DOC2A, TMEM260, BRK1, BIRC5, HCN3, HCFC1, SLIRP, INTS15, B3GALT6, ATP5F1D, ANKLE2, EMC1, RHOT1, SNRPC, HLCS, IL3, LCTL, ANHX, ZNF839, ATG4B, ZNF707, U2AF2, SDHAF2, ZNF570, ZMYND19, UBE4A, BNIP1, MED27, ZNF629, EXT2, DGCR6, ZNF490, MYEF2, ZC3H18, CCND1, CA5B, ZNF426, GRIN2C, SEC16A, DAND5, WNT1, OR52A1, SNX8, RNF212B, ZNF713, FGF1, MRPS5, SETD1B, C19orf18, HMGN2, CENPH, PTCD2, LGR6, EHMT1, PABPC4, ICMT, MIER2, CCDC73, ANKRD6, RUFY2, HNRNPDL, BRD4, OR5AU1, MNAT1, CT45A10, LYRM4, GNAI2, DNASE1, MICA, POLA2, RBM45, SAXO4, DUS1L, GH2, HCN2, DLX3, FRS3, JPT1, SMURF1, PPP1R37, TMEM258, RUFY1, SEC31B, SNRNP35, MOK, THEM6, ZNF628, USP47, GCFC2, EXO5, SMPD4, SLC14A1, DMKN, AANAT, PPM1F, RIMKLB, LCN8, NUDCD3, TIGD5, LHPP, HTR5A, FBXW5, OTOS, RTBDN, DYNC1H1, ZDHHC2, CDC25B, TTC5, APBA3, MISP3, MC5R, SRSF5, ZNF699, SS18L1, SLC29A3, ZNF155, OR52N1, DNAJC5G, CCDC127, EXD3, ZNF844, CYC1, TUBGCP2, CLK2, BCAS4, MRPL34, RNF141, PFDN5, EEF1D, CTSF, EXOSC9, CWC27, RPL10A, BRAT1, CDKL4, FBXO28, WDR18, ATXN7L2, RNF207, HSDL1, UQCC2, RNF130, ZBTB14, UROD, GADD45GIP1, REST, GMEB2, POP4, FNDC5, GCNT1, CDK9, NDUFS6, MRPL22, PRPF6, GRK2, PPY, MGARP, PDE11A, OR10A7, MAP2K7, CTBP1, CFAP206, HAPLN2, VGF, FIMP1, LLGL1, ZNF614, ZNF569, CTAGE6, FAM171A2, TMEM203, ANP32B, TTC8, NXPH3, ZNF777, DYRK1A, KCNT1, SLC25A39, OLFML2A, MED16, ATCAY, SPINK14, GEMIN5, ACOT2, AHSG, ZNF20, CUX1, ECE2, AP1G2, KCTD10, LAMP1, CSH2, CALHM4, IQCE, AP1S1, DPF2, CYP46A1, CCDC71, WDR5, CDK2AP1, AKT1, KLHDC4, GLIPR1L1, CATIP, SCRT1, VPS13D, DNAJC7, TPRG1L, RBPJL, TAB3, RMND5B, MRPS34, ZNF530, COMMD3-BMI1, ZNF747, FEN1, ZZZ3, MRFAP1L1, GTF2IRD2B, MROH1, ZNF549, CCNB3, PRAMEF19, ARHGDIA, ANKMY1, D2HGDH, TXNRD3, SYNDIG1L, URAD, PDS5B, NCKIPSD, ZMYM4, TUBB8, UBE2I, STX8, RAE1, IMPACT, MORN5, FAM53B, CATSPERD, JMJD1C, SCUBE2, GNAL, MEX3D, ZNF121, ZNF665, FGF8, LYRM9, GALNS, MECR, PSMD1, RPP14, PEX10, FKTN, IRF2BP1, PDRG1, ARHGAP5, APC2, ZNF264, YY1, PKMYT1, SOHLH1, ASCL5, PHAX, SH3GL1, PTAR1, MRI1, OR52N5, SPMIP6, DMAP1, KATNBL1, CWF19L2, PIEZO1, C1RL, HECTD1, NOM1, CCDC71L, CSTL1, ASPSCR1, IFT22, SOCS7, MESP2, C8G, NXN, B3GLCT, GOLGA6A, ASB16, RAD51C, SLX4, ZNF71, KLHDC8B, KLC1, SNF8, CEBPB, FRAT1, CLEC18C, TIMCC, ZNF266, EHMT2, TMEM272, SETMAR, SIMC1, MYLK4, BTBD17, NXNL1, ECPAS, RCC2, NSD1, MRPS27, POP5, CCDC43, MESP1, ZNF583, RAC3, FNDC8, CPSF1, ABR, ATMIN, MSL1, PGLS, C17orf58, ANKLE1, TAF4, CXCR1, COG6, UBE2Q1, CARMIL3, MGAT5B, NOXA1, LRRC45, GALP, PDS5A, UBTF, LIN28A, GTF2IRD2, EID2B, FTCDNL1, EFTUD2, KLLN, FKRP, CENPX, ZNF283, FGFR3, SLC14A2, EFNA3, TBC1D9B, NUP85, ZNF221, SKIC8, GNAT1, CAD, ZNF648, OR13D1, TRRAP, C19orf67, S100A7, TMED2, BRF1, FAM193B, LYPD5, ELF5, TOP3B, ZFPL1, FDX2, ZNF813, SRSF9, OPN5, EMC10, FKBPL, LSM11, MPLKIP, LTBP2, PREB, PAFAH1B1, CT45A7, BOD1, SYN1, RHOF, GPS2, ANKRD2, DCAF1, RAB11FIP5, CHTF18, MRTO4, ZNF773, U2AF1, ZMYM2, CDKAL1, RAPSN, STRN4, LCOR, SUGCT, ABLIM3, TAS1R1, HSD17B14, CRH, PCDHGB5, MKS1, LRRC24, P4HTM, KMT5B, ZNF354A, DNM1, PRAMEF14, SLK, DOCK3, RAB9B, CENPV, TBC1D16, GBX1, SUMO2, OTUD3, CFD, RPUSD1, ADAM15, USHBP1, PRAMEF15, RHD, MEI1, IRGM, ZNF778, ZFYVE27, CHCHD5, SFT2D3, FAN1, PRDM15, PSMB6, CABP1, NIPBL, DNAAF1, SUDS3, NME3, CHIT1, ZNF30, RPS26, TONSL, RNF8, PTPRN, UBL4B, STMN3, CREBBP, NDOR1, INTS1, STXBP1, HECTD2, GPR45, VDAC3, OR4S1, ARHGEF12, AKAP4, CYTH3, MRTFB, GATAD1, MLST8, RCC1L, DYNC1LI2, KCTD14, MAD1L1, OR4X1, ATP5MC3, ZNF559-ZNF177, DAZAP1, NETO2, CLCN5, ZNF213, NSD2, CHERP, INSL6, PRICKLE4, OR2A14, ZFP1, UBE3B, RB1CC1, C5orf47, TTC34, BRD3, CRTC1, RPL38, ZBTB17, WIF1, KEAP1, QTRT1, TBX10, TOR1A, PRR30, SLC25A2, ZNF16, POLR3B, NR6A1, RTRAF, KMT2C, GOLGA8A, NOMO3, RNF187, PKN3, ZNF560, PIGO, PIGZ, CENPB, EXOSC6, MRPS10, NPRL3, ANAPC1, AP3D1, NDUFB8, TSLIG2, PTPRU, RPTOR, ULK2, LPO, B3GAT2, DHX37, ARID2, MROH5, ZNF653, UBE2G2, SRXN1, MTMR9, ZNF568, TSPAN10, WDR88, STEAP1, MAP3K4, TDRD7, SPR, RBM17, HEATR3, PDIA6, ZNF830, REXO1, FAM120A, KRT28, ZNF879, NME8, WFDC9, IGSF22, ZNF615, MRPL54, TPBGL, RPL22, ZNF771, UPF1, PCID2, ZNF580, CBFB, PDIK1L, DHPS, SEMA3G, SAMD8, TAF6, CXCL17, VPS36, RBM15B, HDDC3, ARRDC3, RNF4, AARS2, RPL7A, NPL, TMPRSS9, RTEL1, PRAME, CRTC3, GOSR1, RITA1, RAB23, RCOR1, ZNF551, AGO2, CPNE7, RPP25L, ATP6V1B1, NOMO1, OSTC, RBFOX1, ZNF776, TCHP, IFI27L2, IGF1R, CT45A6, ZNF721, BMI1, TPD52, XKR7, BRD1, MCMDC2, BTBD6, AP2A2, MINAR2, CLCN7, MREG, DLK2, SLC30A3, MED22, SLURP1, PLA2G1B, EFHD1, NOA1, OR2W1, CBX6, PRR9, COIL, ZXDC, SMARCB1, SNRPB2, RIMKLA, SART3, ATF6B, CUL5, HES3, NDUFS4, DEFB123, NEURL3, INS, ABCA10, KLHL17, PSMA7, MRPS11, WNT7B, CCDC40, RXFP2, MAP2K2, COPS9, ZNF491, PMPCA, METRN, PRKCE, DHX16, HIF1AN, ZNF317, CST9, TBC1D7, GPN3, ACTR3B, NPAS4, ENOPH1, ATF6, DYNLL1, MRGPRX3, ZNF84, BAG5, ZNF484, PTPN9, FARS2, ACSBG2, KDM2A, USF2, CNPY4, MRPS2, ZNF581, PRB2, ZNF419, CENPS-CORT, TRAPPC5, IPO9, RTN4R, BUB1B-PAK6, ORAI1, GINS3, RBM4B, WRAP53, OR52A5, ARMC12, NAAA, ABCA3, WFDC10A, ZNF525, ZNF134, OR6S1, RPL29, PRMT3, EPB42, PPP5C, ZBTB12, NDUFAB1, C2, LEUTX, ZBTB34, AP5S1, WNT9B, ZFP90, ZFX, RNASE11, PEX39, DRC12, ELOA, PUDP, SLC2A11, THAP4, CACNA1E, VHL, OR52K1, NEK5, ENTR1, PRAMEF17, NPPB, EFNA4, KRTAP5-6, LMX1B, KIFC2, C15orf40, UBTD2, FUNDC1, EXOC3, KAZALD1, DPY19L1, CCDC179, TOMM7, RRP1B, ALKBH1, EEF1AKMT2, OR2B2, UBE2O, TUBB, NFIC, ZNF613, MOG, SNX18, BICRA, RBMXL2, RAPGEF1, ZSCAN4, TMEM145, OR6A2, CLTCL1, MANF, POGZ, PRODH, PLRG1, FBXO43, ZNF12, DCTN1, ACOT6, OXTR, CENPS, NCOA5, TP53, L3MBTL3, KANK1, COMT, SCRT2, ARID1A, TAF7, SAGE1, TTLL12, TMEM237, ZFAT, GPR142, CFAP52, ZC3H3, CHD7, ZNF606, HECTD3, SMARCE1, NOC2L, HMGXB4, BCAR3, SRD5A3, PTMA, ZBTB39, LDAH, CYP11A1, TRMT10B, BLOC1S4, NDUFA8, P3H3, CT45A8, ZNF649, MRPL4, MAN2B1, RFX2, SGSM1, NDUFA9, HAUS4, OR7D4, EIF3B, EID2, PIERCE1, C1orf122, SLC35A1, VTI1B, ITLN2, CELF5, CALB2, SLC36A3, TFAP4, NOL9, PSMA4, HSF2BP, ZNF518B, DDX54, SAMD1, NUCKS1, PATE4
Column: 41588_2026_2755_MOESM6_ESM.xlsx-top1k_proteinCoding_gene-Topic2_Gene

Genes (998): CRACR2B, ZXDB, CEACAM5, PF4, ARF4, RNF224, BACE2, FGD4, ANGPTL4, AREG, PTK6, BEGAIN, SMG9, ACSL5, RAP2B, AXIN2, ANKDD1B, BHLHE40, CORO1C, TUBB6, ANXA3, PRKCI, GPATCH1, SPMIP3, ATF3, GSE1, CEP89, RAB10, DMRTA2, PRSS50, TUBB2A, S100A10, SDCBP2, GSTK1, WDR54, CDC50B, IL13RA2, GAREM1, YAP1, CXADR, GIPR, TNNT2, BMP2, HS6ST2, ZNF782, GTF3A, EDN1, MAP3K14, TNFRSF1A, PRIM2, SKOR1, PIP5K1A, CXCL2, PKP3, TMC7, FER1L6, PDGFA, RPL22L1, CD55, HACD3, NXPE2, PBDC1, PADI3, CTDSPL, TMEM247, FRAS1, N4BP3, DCDC2, IZUMO2, SLC25A44, DPM3, RPL3, SPMAP1, GSG1, SH2D5, CAMK1G, ULBP2, PLA2G4E, ULBP1, CEBPA, SERPINB1, RAB22A, CYP24A1, IFT88, MYO5B, PMF1, BICDL2, CAPNS1, PFDN1, GCN1, TMEM43, JUP, POU2F3, TMEM270, TNFRSF10B, MSH5, MAP3K20, CC2D1B, CIMIP2A, SERINC5, EPHA2, ZNF608, TMEM31, BARX2, PIP5KL1, CDC42BPG, CELA3A, ZNF674, SP8, C6orf141, FXYD4, PKP1, ITGB1, PLA2G4F, CDC6, TRIM40, GJA3, FSCN2, OR10H5, FRMD5, PPP2CB, DHX32, GDE1, MTUS1, KITLG, TCIM, SLMAP, MAFK, CTXN2, ASZ1, ANKLE2, FURIN, WDR31, ABHD17C, PLS1, MACC1, TMEM150B, DOT1L, NOCT, S100A6, PLSCR2, CRYM, SVIL, SCG5, TCHH, OCLN, SMPD1, TBK1, ZYX, FUT6, KIAA0319, IGF2BP2, GADD45A, NRBP2, CLTB, MRPS10, FIBCD1, ECM1, PTS, SOX9, VSIG1, SDC4, TTLL1, SPINK4, ZNF526, MET, GEM, ERLN, PAK6, NT5C, LRRC1, CA12, DCTN2, RANGAP1, GPAT3, LIMK1, FADD, WDR26, CCDC85B, EPS8L1, CACNB4, CKMT1B, S100A5, SLC3A1, CDH1, PLD1, COL7A1, FBXW10B, ELP5, CHMP4B, HNF4A, VCL, AZU1, SLC9A8, CAMKV, IL1R2, BEND7, CHMP2B, PPP3CA, ARSH, C19orf33, ANAPC5, MCTP2, C2orf81, SSR1, CAPN15, URGCP-MRPS24, MAPK13, VGLL4, MYO1E, NLRC5, KRT78, PPBP, TMPRSS4, NFIA, HGFAC, NUTF2, MPIG6B, ATP13A4, TINF2, CDH3, PMF1-BGLAP, GK, STK40, PLGRKT, SLC50A1, HIBCH, RNF34, CCP110, TFF1, NEK6, NECTIN4, EGLN1, KRT18, DSC3, RNASE8, ATG101, GCNT4, BCAR1, AKR1C1, CYP3A7, ARHGAP40, RHOD, MTNR1A, CHCHD4, MAL2, AP1M1, SLC7A2, ZNF562, PLEKHA7, ADGRF1, BLNK, WNT1, FKBP9, KRT86, ADORA2B, ICA1, PKP2, PRSS48, MALL, MST1R, GSTA4, TGIF1, DDX39A, C3orf52, CLDN16, ABHD11, SFTPA2, SYTL2, DSG2, CDKN2AIP, KLF5, HGS, ADAM9, SMAP1, BASP1, NCEH1, EIF4E, TSPAN15, HAP1, GUCA1A, PLEKHA4, FOSL1, NKX2-8, ID1, RDH12, C1GALT1C1L, OR10H1, TM4SF5, EXT2, NR5A2, HHLA2, PDCD6IP, UBALD1, PABPC1L2A, MTMR2, KLF6, SH3D19, KRT19, DPP4, FBXW8, RANBP6, SPNS2, FAAP24, ME1, MYL6, GPR3, ADAMTS19, HELZ, MAP7D2, CCNYL1, P4HTM, EFR3A, PLCD1, MUC2, PPIP5K1, NAXD, TEX12, ITPKC, MRPS18A, GPR39, NDFIP2, MPZL3, ADCY7, MFSD2A, ACSBG2, RASA2, CRABP2, CEACAM6, SOX1, THAP11, COG5, PHKG2, MPZL2, ZNF483, SMPDL3A, ZNF695, DLX4, RIN2, IER3, P2RX7, TTC9B, RPN2, ARHGEF5, UCN3, MPRIP, SSTR5, TJP2, WNT10B, REPS2, WWC1, DUSP14, ERCC1, VPS37B, UBAP1, ZNF235, CRCT1, EPS15, MC1R, NDEL1, ARRDC4, UFM1, CLDN6, LUZP2, KRT7, TSPAN4, CRIM1, KRABD1, SLC20A2, TM4SF4, LIPG, C4orf51, AEN, EPCAM, FBXO32, CXCL17, ZBTB43, GOLT1A, ERRFI1, RNASE1, MCU, RPAIN, ANLN, TBPL2, TTLL2, KCNN4, GCSAM, HOXD11, TM2D2, KHDC4, SLC28A2, TNFRSF21, USP44, CAVIN3, LAMC2, TJP1, TINAGL1, NAALADL2, ENKUR, EGF, CD151, SLC2A9, RAPGEF5, TRIM27, MTHFD2L, CLVS1, PPARG, HIP1R, SAT1, PTPRH, PLEK2, INSL3, SLC25A21, FBXL14, INAVA, ZMPSTE24, WDR81, KCNV1, DEDD2, SCUBE2, TENT5B, THSD4, AADAC, FAM13C, EREG, IRGC, NEBL, MUC12, PISD, SLC9A1, DLX2, KRT15, DSC2, SEMA4A, FAM81A, CCDC187, TPRG1, LHX6, FAT1, GSPT1, GPN1, ANKFN1, ARL14, SLC25A11, CLDN9, EPHX4, MYO10, LDLR, SMAGP, SEMA4B, SACK1H, OR3A2, CHRM4, DRG2, CAMK2N1, PLEKHA6, CCK, PCSK9, KCNMB2, NKX2-1, ULBP3, ADAMTS9, CLDN25, KDM5C, CLIC1, CATSPERB, LAMC1, CASD1, CLDN12, LAD1, LDLRAD1, SPATA12, GTPBP1, KLF4, PTP4A1, UQCRHL, FAM149A, CHRM1, BECN1, TRIB1, TLCD2, KIAA0513, S100A14, ENC1, CAPN8, ETS2, EVI5, LSR, VSNL1, SPMIP10, TUFT1, NR1D1, TMEM191C, CLBA1, BTC, GLRX3, USP3, GAL, KDM6B, SLC12A7, TICAM1, FUT2, ARSD, PPP1R15A, ACOT2, TRIM25, EXD3, DAPK3, IBTK, MAP2K3, BTBD19, LIPH, CCDC13, ZNF774, B3GNT5, FANK1, RDH11, CLDN7, CAV2, THBS1, PDE4C, CTSB, NCOA5, ASPH, CHMP1B, STK36, P3H2, SDR16C5, EGFL7, PCOLCE2, LGALS7B, ENSA, CAPN2, RNF215, SLC35D3, GRIN2B, VGLL3, CCL26, MIPOL1, TACC2, ARL16, TUBB3, TM9SF3, EFL1, MSH2, AKAP14, ABHD2, ALDH3A2, RHPN2, NXPE1, FAM3D, AAGAB, PRPS1L1, PMAIP1, PLAUR, SLC4A9, ZC3H12C, DEMA1, CXCL8, OPA1, MRNIP, PROK2, TMEM260, CDC14B, PLA2G6, PSORS1C1, DYNC1I2, CELA3B, EFNA1, KLK7, TENM2, SRI, NOXA1, TM4SF1, CSTB, TBX20, MAPRE2, MRPS28, SFR1, CRY1, CFAP65, CTTN, LMO7, SYT2, EZR, WDR43, YAE1, ZDHHC11, BBC3, RFFL, LRRC8E, BCAS1, MLPH, HCFC1R1, ENO3, GABARAP, HEPH, SNRNP48, DUSP21, PLCD3, IFNLR1, UCHL3, CTRC, DOCK5, ROCK2, KRT9, ANKRD18A, CLDN4, LY6G6C, CYP2B6, PTPN3, HOXD10, RNF167, TEAD1, GLRA2, TP53I11, SLCO5A1, IL22RA1, HOXA3, ADGRA3, ST6GALNAC4, EPS8L3, EPB41L4B, LURAP1L, MTMR11, ACKR2, FBXL18, GPR17, VILL, CYP3A5, FLOT1, TMEM238L, PKHD1L1, VPS72, DVL1, IQCN, MYO1B, TUBB4B, PHLDB1, TES, TEX13B, ITGA6, BPIFC, RIPK4, SLC22A13, TMC1, TP53TG5, BTBD16, CD9, ZC3H12A, MEMO1, THOC6, INTS12, SPSB1, DUS4L, VANGL1, PMEPA1, KRTAP4-1, GALNT3, ABLIM1, MAPK15, MTUS2, GJB2, ADM, PTPRK, TACSTD2, MATCAP2, REG4, PDLIM2, CENPT, RNF25, CXCL16, MAP3K10, KLC3, HEXB, RAPH1, TENT5A, GCNT3, GJB3, MAJIN, IL18, RTN4, OAF, SPAG5, MUC20, LTBR, EFNA5, CTNNAL1, IL6R, MBIP, APOBEC3A_B, HES1, GARIN4, KRT8, ALOXE3, POMGNT1, LEKR1, GP6, ALDH1L1, PLCE1, CCDC88B, F3, TRIOBP, RHOV, TGFBR3, RDH13, LY6G6D, SH3BGRL3, ANKRD60, SLC25A23, ISX, MPPE1, ZNF620, CTDNEP1, TSPO2, POLR2L, RAB11FIP1, SMIM19, ECSIT, POF1B, PARD6B, ARHGAP17, SLC16A12, ARHGAP8, KRT20, LTO1, KANSL1, MCL1, IL6ST, SFN, SACK1G, LAMA3, UBE2L3, SPINT1, SGPP2, DSTN, PPP1R14C, EHD1, CPLX3, ANKRD2, ACOT1, METTL27, PTGER3, CYP27C1, TUBG2, TTC6, PTPRG, CRB3, CEP170B, ASB9, LGALS3, NOS2, OR3A1, MISP, PLCXD2, CSTPP1, NCKAP1, NCKAP5, ASS1, PLEKHH2, MFSD6L, EXPH5, NFX1, SFTPD, KDELR3, PTGER4, C8orf58, COMMD6, FUT3, AP3D1, MARF1, HBEGF, LAMB3, TEKT3, MT1E, TMEM265, TMEM184A, MND1, EMP1, UBE2D1, GTF2IRD1, FERMT1, ITGA2, STN1, PARP4, ANKH, KRT80, RAB3B, ANXA2, BGLAP, PHLDA2, HK2, DTNA, SLC2A12, RHOBTB2, LPAR2, ANKRD22, PCGF5, DAZL, KRT12, PPP2R2A, GOLGA3, PSME4, CHST5, SERPINB5, TXNDC2, SDCBP, TRIM31, TNFRSF12A, GAS2L3, CARD10, SLC22A2, HDAC1, SLC5A11, S100A2, ST8SIA6, MYH14, PVR, SLPI, SCN1B, MYL12A, PFN1, MYOM3, CAP2, SACK1B, NPNT, PAWR, CFAP161, SERPINA6, FRK, RHCG, ABCC3, ADAMTSL4, SIRAL2, RAET1L, MMP10, NAPEPLD, PARD3B, RPLP0, VTCN1, OR9A4, PLEKHN1, MRGPRF, NQO2, PLEKHM1, SIM2, ENTREP1, KLC1, TPM4, LRIG3, MYADM, KLHL40, CDCP1, ECT2L, ZMYND15, IFRD1, PUDP, SERPIND1, SH3GL2, PLEKHG3, GALNT5, GBX2, RIMBP3B, ADGRG6, OR5M1, DNAAF3, KPNA7, CYP2R1, DCDC2B, RAB27B, APOBEC3B, CLDN3, SLC9A2, ARMH2, CADM4, PDIA2, OGT, KLHL41, PITPNM3, NEK7, SLC12A1, TRPV3, PYGM, GDPD4, SLC7A1, RASSF6, NUP88, SYTL1, FOXA1, ACTG1, C6orf132, CLDN23, ESYT3, GNG5, SEMA5A, ACBD4, ACYP2, C11orf91, TNFRSF11A, CHRM3, S100A16, MYOF, CLU, COBL, ATP9A, AHNAK, NOX1, MICAL2, SPAG9, NDE1, ARHGAP32, BFSP1, FGFBP1, GPRC5A, PLA2G3, INPP1, PLAC9, PFKFB2, BAG5, LGALS9B, SH3RF2, MDFI, RRM2, PIWIL1, UNC5B, IL36R, IQCH, CYFIP1, S100A11, CSRNP1, NR2E3, SGMS2, TMEM179, CLCA4, NTN4, MROH8, RASEF, CGN, DHRS1, AHNAK2, NSMAF, DDAH2, RNF222, CDH6, ACTN4, TSG101, ATP8B3, ACSM6, ARHGAP42, CLDN1, BRF2, IQCF1, NPC1, DSP, TMEM171, C1orf116, YWHAH, FABP5, CCL15, PLPPR3, B3GNT3, PLPP2, ITGB5, B4GALT6, SAXO2, KCNK1, LSMEM1, CALHM3, IQCC, MYO7B, CCDC121, ZNF233, COQ8B, ST6GALNAC2, NLRX1, LRRC37B, IRX5, CEBPG, PHF24, CBLC, CEACAM7, ATF4, F2RL1, TGFBR2, CXCL9, DUSP18, BCL10, MYRFL, BRD1, OR52M1, RTCB, PERP, TBC1D15, DBNDD2, PDE12, CIMIP7, ZNF710, ST14
Column: 41588_2026_2755_MOESM6_ESM.xlsx-top1k_proteinCoding_gene-Topic3_Gene

Paper: PMC13649587 (part 1 of 16)
